Paper: PMC7901068
Gene lists read by software from the paper's tables and supplementary files (Rummagene). Names were converted to human gene symbols, whatever the organism studied; row order is not kept.

Column: 12917_2021_Article_2785.nxml--Gene_name
Caption: (Table 5). These 12 overlapping DEGs had the same trend of expression differences between KS0**6**  Overlapping differentially expressed genes for the effect of Isolate between the NanoString and RNA-seq data analyses without accounting for cell enrichmentslog2FCaCDC25BETS1FN1IFIT2IKBKEITKJAK3LATLCP2LYZPIK3CGTYK2
Genes (12): CDC25B ETS1 FN1 IFIT2 IKBKE ITK JAK3 LAT LCP2 LYZ PIK3CG TYK2
